Paper: PMC12635382
Gene lists read by software from the paper's tables and supplementary files (Rummagene). Names were converted to human gene symbols, whatever the organism studied; row order is not kept.

Column: 42003_2025_9063_MOESM1_ESM.pdf-2-FSHR
Genes (10): ACSL4, CAT, FSHB, GPX4, HK2, HSD3B1, LDHA, SOD2, STAR, STEAP3

Column: 42003_2025_9063_MOESM3_ESM.xlsx-FigS5-gene
Genes (14): HDAC1, HDAC10, HDAC2, HDAC3, HDAC4, HDAC5, HDAC6, HDAC7, HDAC8, SIRT1, SIRT2, SIRT3, SIRT5, SIRT6

Column: 42003_2025_9063_MOESM6_ESM.xlsx-Con-vs-DON_Loss_DP_promoter-gen-A2M
Genes (366): ABCB11, ABCB4, ABCG5, ACACA, ACKR2, ACVR1, ADAM11, ADAMTS2, ADGRG1, ADORA2A, AFF1, AGMAT, AIF1, AKR1C1, ALS2CL, ANGPTL6, ANK3, ANKDD1A, ANKRD23, APOC3, AQP3, ARHGAP25, ARHGEF10L, ARL11, ARL13B, ARMC2, ARSA, ASAP3, ASS1, ATG7, ATOX1, ATP8B4, B4GALT4, BCO1, BCO2, BHLHA9, BID, BIN2, BMPR1A, BNC2, BRAF, BTBD16, C1QTNF2, C1S, CALML4, CAMTA1, CAPN8, CAVIN4, CCDC187, CCDC86, CCKAR, CCL19, CCN4, CCR1, CCR4, CD36, CDH11, CDH17, CDHR3, CDK14, CDYL, CELF2, CERK, CETN1, CFAP45, CHRNA10, CHRNE, CLCN3, CLDN11, CLDN19, CNNM4, CNPY1, COL8A2, CORO2B, CPA1, CPA5, CPQ, CRIPTO, CROCC, CRYBA4, CRYBB1, CSGALNACT2, CSNK1G3, CYP8B1, CYRIB, DAAM2, DAO, DDR2, DDX60, DISP1, DMBT1, DMTN, DNAJB13, DNMT3L, DRC5, DSE, DTHD1, DYNC2LI1, ECM2, ELF1, EML1, EML4, ENPP6, EPB41L2, ERMN, EVI2A, EVL, EXOC6, F5, FABP4, FAIM2, FAM20B, FAM53B, FARP1, FAXDC2, FBXO39, FFAR1, FFAR2, FGD4, FGR, FHOD3, FILIP1, FNDC11, FNDC7, FRMD1, FRYL, FXYD7, FYN, GALNT1, GALNT10, GALNT2, GAS2L2, GAS2L3, GCM1, GCNT1, GGT1, GGTA1, GH1, GLI2, GNG7, GPR20, GPX2, GPX7, GRK5, GSK3B, GTF2IRD1, GUCY1A1, HDC, HECW2, HEPHL1, HRCT1, HSD3B1, IFNLR1, IGFN1, IL16, IL17C, IL20RA, IL21R, IL2RB, IL34, INPP4A, IRAG1, IRF9, ISLR, ITIH3, ITPR1, ITSN2, JAK1, JARID2, JSRP1, KANK1, KAZN, KCNJ12, KIF23, KLF12, KLHL30, KLHL38, KLRG1, KRT7, KRT8, LAX1, LCA5, LCN9, LGR6, LIN7A, LMO7, LPIN2, LRRC1, LRRC2, LRRC34, LRRC36, LRRC75B, MAP1LC3C, MAP2, MAP3K20, MAP3K5, MAP7, MBD5, MED16, METTL23, MFAP5, MGARP, MGP, MIA2, MICOS10, MOGAT2, MRTFA, MSANTD1, MYBPHL, MYH7B, MYL1, MYL7, MYLK, MYO7B, MYOC, NCF2, NCS1, NEIL3, NEK6, NFE2, NINL, NIPAL4, NLE1, NOS2, NR6A1, NTMT2, OCA2, OLFM2, OMD, OPN4, OPRL1, OSBPL3, OTOS, P2RY13, P4HA2, PACSIN1, PAOX, PCYT1B, PDE1A, PDE6H, PDLIM4, PGAP2, PHYKPL, PIK3CG, PIR, PITPNM2, PKD1L2, PLCB4, PLPPR3, PON1, POPDC2, PPFIA4, PPFIBP2, PPP2R2B, PRICKLE2, PRM3, PRR29, PSMB11, PTAFR, PTPRG, PYROXD2, QSOX1, RANBP3L, RASAL2, RASSF3, RBM47, RFC1, RGS1, RGS9, RHOBTB2, RNF126, RNF144A, RNF144B, RPS19BP1, RSPH14, RUFY3, RXRA, S100Z, SAXO4, SCAP, SCEL, SDC3, SEC16B, SELENBP1, SEMA4A, SEMA4D, SERINC5, SETBP1, SFTPB, SGMS2, SH2D1A, SH3BP2, SHANK3, SIPA1L1, SIRAL2, SLA, SLC16A7, SLC25A13, SLC25A34, SLC34A1, SLC37A2, SLC39A4, SLC43A2, SLC60A1, SMAD1, SMAP2, SMLR1, SMYD2, SORBS1, SSUH2, ST3GAL1, STEAP1, STEAP3, STK38L, SUB1, SULF1, SUSD3, SUSD6, SYNPO, SYNPR, TACC1, TBC1D23, TBL1XR1, TEAD1, TFEB, TINAG, TLCD4, TMEM125, TMEM200A, TMEM212, TMEM236, TMEM37, TMEM72, TMIE, TMPRSS12, TNFAIP8, TNFSF4, TP53I11, TPST2, TRAM1L1, TSPAN14, TSPAN18, TTC7A, TTC7B, TTN, TTR, TUBA1A, TXNDC8, UBASH3B, UGT1A6, UNC13D, UPK1B, USP2, VAPB, VDAC2, VILL, VSTM4, WIPF1, WLS, WWC1, ZBBX, ZBTB20, ZBTB38, ZMYND8, ZNF366, ZNF664
